Gene lists read by software from the paper's tables and supplementary files (Rummagene). Names were converted to human gene symbols, whatever the organism studied; row order is not kept.

Genes (138): DNASE1, HIPK2, USP15, KIF16B, NAALADL2, UBE2D3, LMNB1, ZBTB43, EVI5, DNTT, CLHC1, FBXO10, TCF3, MRPS10, CIITA, GLIS3, PDE10A, KIF3B, MEF2C, TRPC4AP, APOLD1, NCOR1, SETDB1, DHX15, FGD4, TCERG1, GPBP1, ADAM7, PTPN23, SMARCA4, LPP, ARID2, CHD2, BCL7C, SBNO1, SP4, WDR6, UBA2, P2RY8, INO80, CNNM2, KDM4B, ATF7IP, TCF4, SLCO3A1, PTK2, DMD, RNF121, ERG, CREBBP, PLD1, CYP2U1, USP13, NFKB1, PTPRD, MLH3, DHX36, ADNP, TMEM117, RPL22, MEF2D, ETV6, PAN3, PBX3, FAM114A2, ARPP21, GH1, IL6ST, FAM216A, SETD2, STIM2, CYB5R4, KDM6A, DUSP6, PXMP4, STX3, MGST1, UHRF1, TAF15, RAD21, SFMBT2, HPS4, RAG1, LRRC4C, NXF1, STAG2, CUX1, PIGU, SETD5, LIPA, NOL4L, COBL, ARID5B, RUNX1, IGLL1, IKZF1, RBPMS, FUT8, TBL1XR1, SKA3, MMP11, ELF1, NF1, GPN3, WWOX, BTBD2, CDKN2A, GRIP1, ATP10A, ATP9B, TOP2B, ANAPC13, SETD9, DNAAF9, SESN1, GLS, CCDC127, ARID1B, EYS, CBL, DCP1A, SENP1, EPC1, MOCS1, CNTLN, HCN1, PAX5, ITPRID1, DIAPH2, UGGT2, VAPA, EIF3H, JMJD1C, NSD2, IL13RA1, EP300, MMP25, KIAA1958
Column: HEM3-9-e70136-s004.xlsx-Supp_Table_2-Unnamed_14

Genes (145): CHST12, STAG2, KIAA1958, COBL, CD72, PTK2B, MTRF1, RAD21, NF1, CBL, ITPRID1, CRLF2, ACSS2, TOP2B, KIF16B, UNC13B, ITGBL1, IKZF1, PBX3, ARID5B, BCL6, PLD1, DOT1L, SPACA1, CYB5R4, DHPS, H2AC6, SRRD, ARPP21, KDM6A, EDEM2, UBE2D3, SCAF4, JMJD1C, GANAB, PAX5, RNF121, RILPL2, GPR19, STARD9, CCND3, DNAAF9, SKA3, SETD2, GPR162, CNTLN, IL13RA1, STIM2, LSM14A, IFTAP, RBM39, PIGU, PTPRD, UHRF1, FAM216A, JMJD7, ETV6, GLIS3, FLT3, LTBP2, PBX1, TGIF2, ADNP, WWOX, BICD1, FMN2, GSS, GPN3, GPBP1, CDKN2B, BCL9, SLC1A2, MANBA, PIEZO2, ERG, PEX5L, DNAJB11, MBNL1, CBFA2T2, CAMK4, MECOM, TIPE2, RNF207, STX3, TBL1XR1, SFMBT2, NCOA2, POC1B, FAM114A2, PIGL, GUCY2C, ELF1, TCERG1, NOL4L, ZNF384, PDCD2L, CNNM2, SDK1, PHF2, CHD2, ANKRD55, CIITA, SP4, RERG, ADGRB3, SLCO1A2, ARRDC5, ATP10A, DUX4, DENND3, ZFYVE19, KRABD5, ZCCHC7, TBXAS1, CEBPE, EXD1, TCF4, RUNX1, LIMD1, GLS, CC2D2B, ATP9B, SDHA, ARMC2, ANAPC13, MME, ARID1B, JAK2, DAAM2, USP15, RBFOX1, DIPK1A, VPREB3, LRRC4C, DMD, A2ML1, NSD2, GARIN2, PFKM, PRR4, AFP, CREBBP, ARID2, PAN3, DRICH1
Column: HEM3-9-e70136-s004.xlsx-Supp_Table_2-Unnamed_22

Genes (733): KCNG3, LYST, CPXM2, SLC29A2, GDA, HECW1, ERG, SH2D5, IKZF1, PIBF1, SLC2A2, NDST4, GLP2R, EFCAB13, UBE2I, ABCD2, NUP160, LRRIQ1, ZC3H18, ZNF503, SSBP2, ZZEF1, PCDHGB1, CCDC148, RIPK4, UNC80, RAB3GAP1, COL23A1, BLZF1, DSCAML1, CREBBP, ZNF221, KLHL14, DTNA, ZDHHC5, DMXL2, AKAP11, CCDC178, JAK2, HNRNPA1, MANBA, PABPC5, ADAM18, SATB2, SH3RF3, NEMP1, FAT4, HSPG2, CNTN1, OR56A1, CSNK1D, EVX2, SDK1, DNAJB12, DAPL1, SYNE1, MAPK4, LTBP1, JKAMP, BMP7, CCDC88B, ATP13A2, HLTF, AIFM1, ADGB, TMEM160, HYDIN, LAMA5, ZFR2, SORCS2, ADORA1, ADGRL3, ACTB, STK36, POLR3E, SPAG1, C1QTNF9B, FBXO24, DIP2C, ADAM12, DGKQ, GPCPD1, ZNF263, NDRG2, ZMYM2, GOLGA6L2, SH2B3, BNC1, SCNM1, OR52M1, APOL3, IL7R, NGFR, TCHH, PAX5, ASCC3, CCDC88A, RNF130, MUC16, CCDC13, PRR32, MSL2, SUSD4, NCBP1, MAPK15, HTR3B, GRIK2, LPAR5, ZNF628, KPNA7, GLYATL3, TRRAP, XPO1, PKHD1L1, TSR1, MYB, RIMS2, DOP1B, MYH2, NEURL4, SCNN1G, LAMA1, NSD2, LGI1, TUBA4A, MATN1, PTK2, USP17L2, MSH2, YIF1B, TOMM70, SYBU, TRIM36, F5, TBPL2, MICU2, SNRK, BRAF, GJB7, HDAC2, SEMA5A, MINK1, USP9Y, SGO1, PFAS, IKZF3, MARCHF4, WEE1, KLRK1, FBLN2, HSD3B2, MST1R, OR1M1, OTOA, TMEM14C, ENTPD2, CT47B1, WWC1, BCHE, KCNH5, MAP3K12, CFAP53, OR4C13, TMEM150B, PCLO, COL6A1, MCHR2, TERF1, TACC2, SPATA18, TAL1, SUPV3L1, CDC42EP1, ZNF679, HUWE1, GATA5, SLC5A8, ZMIZ2, DNTTIP2, BHMT, GAL3ST3, NDUFC2, NOC2L, DISC1, PRICKLE2, THSD4, FN1, BLTP1, DENND2D, ADCY1, EPPK1, SYMPK, PDHA2, ATF7IP, GOLGA8G, EDN1, MAMLD1, MARVELD2, TP53, TMC8, CUEDC1, ZHX1, FUT1, DNM2, RPS6KA6, PTPRD, TRIM28, ZNF483, USP6NL, ATRAID, ARL14, EMC2, MLLT6, PRKAA2, MROH6, PLOD1, RAD21, CLDN2, MTTP, MYPN, ZCCHC12, CDYL2, CRLF2, CD207, SLC12A1, ST6GALNAC1, CHN2, JAK3, TUBA3C, H3-3A, OR5M9, KCNC2, GOLGA8J, MRPL44, DSP, POU2F3, CEP95, TNIK, PPP1R26, PSD3, MUC5B, DPP6, MYSM1, DHCR7, OR1G1, HCN1, RIC1, NUAK1, TMCO6, PLEKHA7, JCAD, IER2, OR8B4, NUP205, SLIT1, CILP2, MADD, PCSK1, CFAP47, RNPC3, DYNC2H1, IGSF1, COL27A1, EWSR1, ADAMTS18, SLMAP, KDM2A, BTBD6, NEFM, DPYSL3, PTPRT, CAVIN1, FOXB2, OR8D4, RXRG, ISL1, RASIP1, SOX14, CSF2, TMEM74, NBEA, GRM8, TCF3, SEMA4F, SIGLEC1, KCNH7, SPMAP2, RPS23, COL11A2, LZTS1, KRAS, PNLIPRP2, P2RY6, USP9X, THPO, BCOR, RGS4, GOLGA8N, POTEJ, GRM3, TGM2, CLCNKA, RASEF, AKAP6, CD9, SPTA1, ERBB4, EPHA2, YLPM1, RAB40AL, ARHGAP21, SCNN1B, CELSR3, SOHLH2, TLL1, SCN4A, FCGBP, ZWINT, TNNI3K, FAT2, MYH14, CPT2, LUC7L, STOX2, GUCY2F, TSC1, TEP1, GALNS, GNMT, CACNA1E, SRGAP1, SLC1A7, KCNK15, ZSCAN16, ARX, PKD1, AGTPBP1, DCX, ADRA1B, GLYAT, FAM110B, GRM7, TMEM223, ZNF677, PPP1R3A, RTL1, CA12, EP300, PSG6, TEKT4, TCERG1, TBC1D30, PCSK7, ABHD14B, LCE1C, PDE3B, NBN, FREM2, FAM199X, ZNF311, MATN3, ACVR1, CAMLG, GPC3, ELOF1, DTNB, ANP32A, PCDHGA2, NCKAP5, OCRL, KMT2D, HOXA3, TNPO2, RYR2, COL6A5, GALNTL5, HEPH, TMEM132E, QRICH1, SULF1, SLC7A4, HRNR, BMP5, NES, TLR4, SYNE3, WDR90, PRDM9, CSMD3, LRRC7, CCDC63, MAP7, P2RY10, TBP, TCTN3, SYNE4, ASXL2, GKN1, ZFHX3, MSLN, DNAH5, DOT1L, F11, PCNT, UBR4, CADM2, PADI1, ZDHHC8, BRINP2, CHRNA6, TLE3, FGF3, MED12L, IQCF5, SCN10A, AXIN2, GLIS1, OBSCN, RAD50, SVIL, SYCP2, EPN1, CCDC83, RECQL5, FREM3, UNKL, ABCA6, DHRS13, RGPD3, IVL, GATA1, ITGA7, CMKLR1, WDR74, COL4A4, RELA, ENPP1, COL4A6, PCDH15, LRIT2, TOP1MT, SLX4, SOX5, TBX22, SPIRE1, OR4C16, GNL3L, RXFP1, PHF6, KCTD5, TAF8, VMO1, CDADC1, PHF19, PACS1, LRRC72, CHD9, ANKHD1, MAGEB6, WDR64, DOCK5, ZAR1L, LRTM1, PCSK6, KCNIP1, ZNF91, ADGRE2, PTGS1, PTPN13, MCMDC2, AKAP13, MUC17, RFX2, PDE11A, ELANE, ZBTB7A, DNTT, MUC12, ETV6, CT45A3, SIGLEC11, PSMA2, NEO1, GRIN2A, FGF23, ULK4, LNX1, INSR, ARID1A, MTMR7, RHBDF1, TAF4B, TAF1L, LAMB3, SORBS2, SETD2, FILIP1L, TH, DENND2C, NCOR1, SPINK5, CCKBR, ADCY3, NCS1, PTCH1, ABCA9, TLN2, VN1R2, GABRQ, BCAN, TET2, ADAMTSL3, ITGA5, CATSPERB, TIMMDC1, MMP10, CFTR, DDX5, RBFOX1, DMD, AKAP3, HTR3E, NPAS3, ACOT1, ITGA2B, PRAMEF1, BEND5, SEC31B, LVRN, PSD2, PLEKHS1, MAP3K9, C5, ITIH2, GK2, PRDM12, DST, SLC36A4, TENM1, TRIO, ASTE1, SCN11A, SLC9C2, NFATC2, TEX15, ZNF512B, MYBPH, SUPT16H, TSC22D4, ASZ1, DPP10, MACO1, RAD17, UGT8, PKP2, ZNF618, NOTCH1, RCOR2, TXK, TFCP2L1, PKM, RNF17, ATRX, TAMM41, ARHGAP36, TAPT1, IFT122, RPS6KB1, PPP1R1C, KCNQ5, ROBO2, ROR2, RFLNB, MXD3, NUGGC, MEP1B, PSG11, OBSL1, VPS54, CTNNA2, ZFP92, CSMD2, CDH23, STEAP4, ANK3, SULT1B1, CDHR4, GPR4, TRMT1, SDR42E1, MRPS33, SLCO1B3, MRAP2, TTC39B, CCDC116, SMARCD1, PHKA2, TENM3, TSTD2, OR5M3, ZNF479, BCKDK, LHX8, SLC38A9, LMAN2L, ADH7, KCNC3, FLNB, DOCK1, AP1M1, CHD4, AFAP1, CDKN2A, PIEZO2, SMG5, ZNF536, KRT6A, H2AC11, ACTN2, TBL1XR1, DPY19L2, FAM151A, CNTN3, AR, TFDP1, CADPS, HAPLN1, GALNT5, KCNC1, NTSR2, EXOC3L2, LRP3, USH2A, SLC45A4, LRP1, CACNA1F, MMP3, BLK, MXRA5, CANX, DMBX1, KLHL4, SPMIP8, COL7A1, CACHD1, GRIP1, FAM124A, MYH7, ACE2, ASIC4, MAOA, BICC1, SERPINE2, ARMC12, M1AP, SULT2A1, BRS3, SPATA31D1, NAV3, ADAMTS9, ADGRA2, DNAH9, ATP8A2, NRAS, DOK3, MCAM, NANOS2, PGR, GTF2A1L, NBEAL2, ZNF804A, POTEI, ZEB2, KLHL36, HLCS, TBR1, QRICH2, MAP1LC3C, RIOX2, HSPBP1, C5AR1, STX18, TSEN34, GLIPR1L2, CCAR1, KCNT2, FGA, IDUA, USP34, ATP8B4, APBB2, HSF5, PPFIA2, TSHZ3, PACRG, NOD2, HAUS6, FAM81A, MECOM, WT1, HSD11B1L, ARMCX6, MAP9, GDF2, YIPF7, FAM133A, HNRNPU, PCDHGA5, GPR158, NDUFA1, NRIP2, IL16, TMEM39A, ZNF329, PDCD11, MYOM3, TTN, MAGEA4, CACNA1H, SRGAP3, CTCF, MCM3, UBA6, CACNG7, LRP1B, UBA2, NABP2, FAM90A1, COL1A2, ROBO4, TBCD, FLT3, PDPK1
Column: HEM3-9-e70136-s003.xlsx-Supp_Table_4-Unnamed_3

Genes (723): RXRG, CMKLR1, BRS3, EPHA2, SEMA5A, CDHR4, TBR1, TAF4B, GLYATL3, NRIP2, GRIK2, ZDHHC5, ZNF804A, PHF6, SLC9C2, PPP1R3A, PTPRT, RHBDF1, COL7A1, EWSR1, APBB2, TLL1, GPC3, OR52M1, KRT6A, PCSK7, GOLGA8N, LRRIQ1, OR4C13, ADORA1, CHRNA6, ZHX1, MATN3, GNMT, ARHGAP36, CSNK1D, THPO, SUSD4, ZFR2, GLYAT, ZFP92, KLHL4, MAP9, ADCY1, ITGA7, PSG6, TSC1, GNL3L, TSR1, CILP2, CHD4, PABPC5, RFLNB, TMCO6, ITIH2, PIBF1, UBA6, FAM151A, ADAM12, IVL, NEURL4, MECOM, TEX15, HLCS, ZNF677, ANKHD1, APOL3, RELA, SEMA4F, DENND2C, DOP1B, ZNF618, SULF1, ZNF483, TRRAP, ASCC3, KDM2A, BLZF1, ABHD14B, SYNE3, COL4A6, GRM7, GLIS1, PACS1, PCLO, MYB, ATP8A2, MYH14, LRP3, VN1R2, CHD9, PRICKLE2, MYH7, TMEM150B, DNM2, PGR, CACHD1, CCDC88A, GLP2R, TCHH, KLHL36, NES, TBC1D30, GJB7, CREBBP, NOTCH1, AXIN2, SLC2A2, MAPK15, COL23A1, RECQL5, HCN1, WDR90, SPATA18, RAB40AL, DMD, RBFOX1, ADH7, MRAP2, ATRX, POLR3E, TNNI3K, SCNN1G, GRIN2A, LAMA1, BRAF, PTGS1, H2AC11, AP1M1, DSCAML1, FGA, ZZEF1, COL11A2, ACTB, TIMMDC1, BCKDK, KCNH7, BCOR, AR, FREM2, PCDH15, GDA, GATA5, FOXB2, ACTN2, TLE3, SYCP2, ADAM18, CELSR3, FAM81A, ASTE1, PSD2, KCNH5, BCAN, KLHL14, ADGRA2, PKM, ADAMTS9, HUWE1, CCDC148, DMXL2, NBN, ERBB4, LCE1C, POU2F3, MICU2, NOC2L, SLC38A9, TFDP1, SOHLH2, M1AP, TLR4, DENND2D, LAMB3, ENTPD2, MAP1LC3C, SYMPK, TCTN3, STEAP4, ROR2, COL4A4, UBA2, QRICH2, GRM3, KCNC2, TSHZ3, CCDC178, TFCP2L1, NUAK1, SSBP2, NDUFC2, LNX1, FUT1, CBLIF, IKZF1, DOCK1, SUPV3L1, MACO1, CD207, TUBA4A, NABP2, HYDIN, DISC1, PDE11A, TSEN34, ADAMTS18, PIEZO2, SPTA1, BTBD6, MST1R, CATSPERB, FLT3, SLX4, MYH2, SCNN1B, CACNG7, NUP205, AKAP11, HSD3B2, PHKA2, KCNT2, GUCY2F, LGI1, SATB2, HLTF, CCDC116, NCKAP5, NEMP1, ARMCX6, DOCK5, ADGRL3, ZNF512B, TRIO, CACNA1F, FAM133A, RASIP1, SERPINE2, BMP5, SULT2A1, SCN11A, TXK, SYBU, RPS6KB1, NCBP1, CCDC13, JCAD, TRIM36, BCHE, ZNF479, ZNF91, FGF23, TBP, BICC1, NSD2, SPAG1, ANK3, ZBTB7A, MYBPH, TTN, CRLF2, MAPK4, MARVELD2, DOT1L, RNPC3, FAT2, WDR74, SLC12A1, HDAC2, ATP13A2, GALNT5, ZMIZ2, NEO1, SPATA31D1, BHMT, F11, MTTP, FAM90A1, FGF3, OCRL, WWC1, SOX14, LUC7L, ZNF263, PTK2, USP6NL, RIOX2, LRRC72, ANP32A, SH2D5, PSG11, AIFM1, PCDHGA2, SPIRE1, PRKAA2, STOX2, CCDC83, TCF3, PRR32, TAF1L, OTOA, BEND5, WT1, ATP8B4, CHN2, DSP, MYOM3, PRDM12, YIPF7, ADCY3, KPNA7, NBEA, CACNA1E, IDUA, ZWINT, UBR4, WEE1, KCNG3, MEP1B, SVIL, MADD, TMEM160, SIGLEC1, DAPL1, STK36, KCNK15, DPP10, DYNC2H1, SCN10A, ZNF329, IER2, SIGLEC11, SH3RF3, IKZF3, ASXL2, JKAMP, RFX2, ARL14, RCOR2, CCKBR, THSD4, GOLGA6L2, SGO1, TBX22, STX18, TAMM41, MAP7, GLIPR1L2, USP34, C5AR1, NGFR, MUC17, ZFHX3, RXFP1, DHCR7, HNRNPA1, NPAS3, RIMS2, EP300, XPO1, JAK3, ABCA6, TOP1MT, C5, CUEDC1, HSF5, MRPS33, NUP160, HOXA3, ULK4, TNIK, MCM3, DTNB, PTPRD, RPS6KA6, KRAS, MXRA5, P2RY6, NDUFA1, CDC42EP1, EMC2, TERF1, SYNE4, CD9, TMEM39A, KCNQ5, IL7R, HECW1, ITGA5, JAK2, CPXM2, MAGEB6, HTR3B, CAVIN1, SLC5A8, CPT2, LRTM1, SUPT16H, TRMT1, SETD2, ADRA1B, ADGB, ZNF221, ZSCAN16, GPR4, DHRS13, RAD50, PCSK6, CSF2, HEPH, TENM3, SNRK, GTF2A1L, TRIM28, P2RY10, SPINK5, CT47B1, NDRG2, CFAP47, SORCS2, ARHGAP21, ITGA2B, ATF7IP, AFAP1, PLEKHA7, OR8D4, GRIP1, PAX5, IFT122, HAUS6, WDR64, DOK3, ATRAID, PTCH1, ROBO2, SORBS2, NOD2, USP9X, CSMD3, MAOA, PDCD11, FLNB, MMP3, TBCD, SYNE1, SLMAP, MANBA, RASEF, LHX8, TH, KCNC1, OR5M9, YLPM1, CLDN2, YIF1B, CCDC88B, TAPT1, SRGAP3, KCNC3, KCNIP1, PPP1R26, AKAP6, PLEKHS1, MROH6, CADM2, TEKT4, CADPS, TGM2, COL6A1, RIPK4, VPS54, NBEAL2, TP53, DDX5, TMEM132E, OR5M3, TENM1, CSMD2, EFCAB13, MARCHF4, ZMYM2, SEC31B, PDHA2, SLIT1, DNTT, GPR158, CACNA1H, MAP3K12, PDE3B, RAB3GAP1, CDH23, MSL2, ZAR1L, ABCD2, F5, MUC12, MXD3, PCNT, LYST, GOLGA8J, PHF19, RIC1, UNKL, ARX, BNC1, SLC29A2, CNTN1, ZNF311, ELOF1, BLK, RAD17, GOLGA8G, SOX5, CAMLG, NCS1, CANX, NFATC2, USP9Y, NEFM, MINK1, GPCPD1, BMP7, TOMM70, TLN2, TSC22D4, DNAH9, ZNF503, LVRN, LRIT2, TMC8, ZEB2, TET2, MMP10, ASIC4, DPP6, LRP1B, MCMDC2, HSPBP1, HRNR, MUC16, MAGEA4, SPMIP8, RGPD3, NAV3, COL1A2, GATA1, RNF130, ACVR1, LMAN2L, COL6A5, CFTR, PRDM9, KMT2D, SLCO1B3, SMARCD1, BLTP1, OR1M1, LPAR5, ZCCHC12, SCN4A, PPFIA2, POTEJ, PTPN13, TMEM74, MATN1, CDYL2, TNPO2, CCDC63, LRP1, DIP2C, IGSF1, ZC3H18, CTCF, DPY19L2, DPYSL3, RTL1, NRAS, MYPN, FN1, PCDHGB1, PPP1R1C, USH2A, KCTD5, COL27A1, SDR42E1, EVX2, RAD21, KLRK1, TMEM223, MED12L, ETV6, INSR, LTBP1, MRPL44, ADAMTSL3, FBXO24, TBPL2, GALNTL5, BRINP2, TUBA3C, MYSM1, AKAP3, MAP3K9, FREM3, PFAS, DGKQ, DNAJB12, NDST4, ACE2, ABCA9, CNTN3, DNTTIP2, SH2B3, HAPLN1, TACC2, GK2, EPN1, DNAH5, ACOT1, NCOR1, SRGAP1, TEP1, PRAMEF1, SDK1, TMEM14C, SPMAP2, FAT4, NTSR2, OBSCN, HSD11B1L, AKAP13, HSPG2, PADI1, DTNA, PSD3, OBSL1, MSLN, ROBO4, ZNF536, HTR3E, PSMA2, CDADC1, POTEI, IL16, ST6GALNAC1, ARMC12, C1QTNF9B, DST, ERG, CLCNKA, ARID1A, MCAM, PCSK1, H3-3A, RGS4, MUC5B, PKD1, DMBX1, CCAR1, FAM124A, VMO1, SLC36A4, CDKN2A, HNRNPU, PLOD1, CFAP53, ELANE, GRM8, MTMR7, LZTS1, FBLN2, RNF17, TSTD2, OR56A1, UBE2I, NUGGC, GKN1, ENPP1, LRRC7, LAMA5, FILIP1L, GALNS, PDPK1, MSH2, FAM110B, ISL1, PACRG, SLC7A4, AGTPBP1, SLC45A4, PKP2, SULT1B1, EDN1, OR1G1, CA12, USP17L2, TTC39B, TBL1XR1, QRICH1, PKHD1L1, RPS23, ZNF679, UNC80, FAM199X, ZNF628, SLC1A7, IQCF5, PCDHGA5, TCERG1, SMG5, CTNNA2, MAMLD1, MCHR2, GAL3ST3, DCX, TAF8, UGT8, RYR2, CEP95, ZDHHC8, ASZ1, NANOS2, ADGRE2, TAL1
Column: HEM3-9-e70136-s003.xlsx-Supp_Table_4-Unnamed_20

Paper: PMC12088958
